Paper: PMC10611502
Source: Rummagene, which extracts columns of genes from supplementary tables. Genes are given as human symbols even where the study used another organism, and not in the table's order.

Column: fgene-14-1230998.nxml--Gene_name
Caption: upregulated and 10 downregulated genes were directly involved in immune system-related functions (Table 11, **12**)  Shortlisted downregulated DEGs involved in the immune system (p-value<0.05)MELTFSTMN1CXCL8CXCL11PI3CXCL10CD24CD24P4CCL18CXCL13
Genes (9): CXCL10 CXCL13 CD24 CXCL8 PI3 CXCL11 CCL18 MELTF STMN1

Column: Table2.DOCX-0-Gene_Name
Caption: Click here for additional data file
Genes (10): RHOB TFF3 DNALI1 SYBU AR CMBL CBLC FOXA1 ESR1 AGR2

Column: Table2.DOCX-1-Gene_Name
Caption: Click here for additional data file
Genes (10): TMSB15A EN1 CA9 A2ML1 FOXC1 KRT16 CENPW SLC7A5 MELTF CDK6
